Gene lists read by software from the paper's tables and supplementary files (Rummagene). Names were converted to human gene symbols, whatever the organism studied; row order is not kept.

Genes (17): LRRK2, TXNDC5, CLDN16, FAM20C, PDCD1LG2, MYBPH, RBMXL1, TGM5, HERPUD1, TBC1D21, OGG1, PPP1R12A, AKAP5, SLAMF7, VEZF1, VPS50, SCGB2A1
Column: cancers-15-02194.nxml--Gene
Caption: meta-analysis based on association testing results with TNBC DFS survival outcomes from seven datasets. **Table 3**  Top 10 positive and negative associated genes with DFS outcomesPositive associated genesMST1LLINC00905MYBPHFAM20CCLDN16SCGB2A1TGM5VPS50LINC00032TBC1D21Negative associated genesPPP1R12AAKAP5SLAMF7VEZF1OGG1LRRK2RBMXL1HERPUD1PDCD1LG2TXNDC5

Paper: PMC10137141
